Gene lists read by software from the paper's tables and supplementary files (Rummagene). Names were converted to human gene symbols, whatever the organism studied; row order is not kept.

Genes (2304): A2M, AAK1, AASDHPPT, ABAT, ABCA1, ABCA12, ABCA2, ABCA5, ABCA9, ABCB1, ABCC2, ABCC9, ABCD1, ABHD13, ABO, ACE, ACMSD, ACSL1, ACSL6, ACSM1, ACTN1, ACTN3, ACTR1B, ACTR3B, ADA, ADAM19, ADAMTS1, ADAMTS12, ADAMTS14, ADAMTS16, ADAMTS2, ADAMTS9, ADAMTSL1, ADAMTSL3, ADARB2, ADCY2, ADCY3, ADCY5, ADCY8, ADCY9, ADCYAP1R1, ADD1, ADGRB3, ADGRG2, ADGRG3, ADGRL3, ADH1C, ADH4, ADM, ADNP, ADORA1, ADORA2A, ADORA3, ADRA1A, ADRA1B, ADRA1D, ADRA2A, ADRB2, ADSL, ADSS2, AEN, AFAP1L1, AFF1, AFF4, AGA, AGAP1, AGBL1, AGBL3, AGBL4, AGL, AGMO, AGPAT5, AGRP, AGT, AHI1, AHR, AHSG, AIMP1, AK5, AK8, AKAP6, AKR1D1, AKT1, ALDH1A1, ALDH1A3, ALDH1L1, ALDH2, ALDH3A1, ALK, ALOX12, ALOX5AP, ALPG, AMMECR1L, AMOT, AMOTL1, AMPD2, AMPH, AMT, ANGPT1, ANK1, ANK3, ANKFN1, ANKK1, ANKRD11, ANKRD55, ANKRD6, ANKS1A, ANO10, ANO2, ANO3, ANO4, ANO6, ANPEP, ANXA13, AOAH, AP1M1, AP1S2, APBB3, APC, APCDD1, APCDD1L, APH1B, APLNR, APOA1, APOB, APOC1, APOC3, APOD, APOE, APP, AR, ARGLU1, ARHGAP11B, ARHGAP15, ARHGAP18, ARHGAP20, ARHGAP24, ARHGAP31, ARHGAP5, ARHGEF11, ARID1B, ARL6IP5, ARMH4, ARNT, ARNT2, ARRB1, ARRB2, ARRDC3, ARSA, ARSG, ARSJ, ARVCF, ARX, ASB1, ASCC3, ASIC1, ASIC2, ASTN2, ATF6, ATN1, ATOSA, ATP10A, ATP13A2, ATP2A3, ATP2B2, ATP2C2, ATP4B, ATP6V1B2, ATP6V1C1, ATP6V1E1, ATP6V1G1, ATP6V1H, ATP8B1, ATP8B3, ATP8B4, ATRNL1, ATRX, ATXN1, ATXN7, ATXN7L1, ATXN7L2, AUTS2, AVPR1A, AVPR1B, AXIN1, B3GALT2, BABAM2, BACE1, BACH2, BAG3, BAIAP2, BAIAP3, BANK1, BANP, BARX1, BASP1, BAZ1B, BBOX1, BBS4, BBX, BCAN, BCAS3, BCAT1, BCHE, BCKDHB, BCKDK, BCL11A, BCL2, BCL9, BCL9L, BCR, BDNF, BGLAP, BICDL1, BIN1, BIVM, BLID, BLZF1, BMAL1, BMP2, BMP4, BMP8A, BMPR1B, BNIP3, BORCS7, BPGM, BPI, BRD1, BRD2, BRINP2, BRINP3, BRME1, BRMS1L, BRWD1, BST1, BTAF1, BTBD16, BTBD3, BTG2, BTN2A2, BTN3A1, BTN3A2, BTNL2, C10orf90, C11orf87, C16orf46, C18orf54, C1GALT1, C1QL1, C1orf174, C1orf87, C1orf94, C3orf70, C4B, C4orf33, C4orf51, C5orf15, C8orf48, C9, C9orf72, CA10, CA12, CA6, CABLES1, CACNA1A, CACNA1B, CACNA1D, CACNA1F, CACNA1G, CACNA1H, CACNA1I, CACNA2D4, CACNB2, CACNB3, CACNG3, CACNG5, CADM1, CADPS, CADPS2, CALCOCO1, CALN1, CALY, CAMK2D, CAMK4, CAMKK1, CAMKMT, CAMSAP2, CAMTA1, CAPN14, CAPN3, CAPN7, CARS1, CAST, CAVIN3, CBLB, CBS, CBX2, CC2D2B, CCAR2, CCBE1, CCDC13, CCDC134, CCDC14, CCDC175, CCDC54, CCDC6, CCDC60, CCDC62, CCDC63, CCDC68, CCDC85A, CCDC91, CCK, CCKAR, CCL13, CCL2, CCNB1IP1, CCNE1, CCNT1, CCNT2, CCNY, CCR2, CCSER1, CD14, CD276, CD2AP, CD33, CD38, CD3E, CD44, CD53, CD83, CD93, CD99L2, CDAN1, CDC25B, CDC42EP3, CDC42SE2, CDC7, CDCA7L, CDCP2, CDH10, CDH11, CDH12, CDH13, CDH18, CDH2, CDH22, CDH8, CDH9, CDK1, CDK17, CDK5, CDKAL1, CDKL5, CDKN1B, CDON, CEACAM3, CEACAM4, CECR2, CELF2, CELF4, CELF6, CELSR1, CENPC, CENPE, CENPF, CENPO, CEP112, CEP250, CEP41, CERCAM, CFAP20DC, CFAP221, CFAP43, CFB, CGNL1, CGRRF1, CHAT, CHD7, CHD8, CHGA, CHGB, CHI3L1, CHI3L2, CHL1, CHMP1B, CHRD, CHRM1, CHRM2, CHRM3, CHRM5, CHRNA3, CHRNA4, CHRNA5, CHRNA7, CHRNB1, CHRNB2, CHRNB4, CHST11, CHST4, CIAO3, CIB2, CIITA, CIMAP1D, CLCN2, CLCN4, CLDN10, CLDN11, CLDN23, CLDN5, CLINT1, CLMN, CLMP, CLOCK, CLRN3, CLSPN, CLTCL1, CLU, CLVS1, CLYBL, CMIP, CMKLR1, CMTM8, CMYA5, CNBD1, CNNM1, CNNM2, CNR1, CNR2, CNTLN, CNTN2, CNTN3, CNTN4, CNTN5, CNTN6, CNTNAP2, CNTNAP3, CNTNAP4, CNTNAP5, COBL, COBLL1, COL18A1, COL21A1, COL22A1, COL28A1, COL2A1, COL4A1, COL4A2, COL6A1, COLGALT2, COLQ, COMMD10, COMT, COP1, COX20, CPA1, CPA5, CPE, CPLX2, CPLX4, CPO, CR1, CRACDL, CRACR2A, CRADD, CRAMP1, CRBN, CREB3L2, CREB5, CREBBP, CRELD2, CREM, CRH, CRHBP, CRHR1, CRIM1, CRP, CRYGC, CSF2RA, CSF2RB, CSGALNACT1, CSMD1, CSMD2, CSNK1D, CSRP3, CST3, CSTL1, CTC1, CTDP1, CTH, CTIF, CTLA4, CTNNA2, CTNNA3, CTNNB1, CTSD, CTSF, CTSG, CTSH, CTTN, CTTNBP2, CTXN3, CUBN, CUL2, CUL3, CUTC, CUX1, CWC15, CWC22, CWF19L1, CXCL12, CXCL8, CXCR1, CXCR3, CXorf66, CYB561D1, CYB5R5, CYFIP1, CYLC2, CYP11B1, CYP17A1, CYP1A1, CYP1A2, CYP27A1, CYP2A6, CYP2B6, CYP2C19, CYP2C9, CYP2D6, CYP2E1, CYP46A1, CYP7B1, CYRIA, DAAM1, DAB1, DAB2, DAGLA, DAO, DAP, DAPK1, DAPP1, DAW1, DBH, DBI, DBT, DCC, DCHS2, DCLK1, DCN, DCPH1, DCTD, DCTN5, DCUN1D1, DCX, DDC, DDHD1, DDR1, DDX11, DDX21, DDX27, DDX31, DDX50, DDX53, DERL3, DGCR2, DGCR6, DGKH, DGKQ, DHCR7, DHODH, DIAPH1, DIAPH3, DIDO1, DIP2A, DIP2C, DIPK1A, DIPK2A, DISC1, DKK4, DLC1, DLD, DLG2, DLG4, DLGAP1, DLST, DLX2, DLX6, DMAC1, DMD, DMPK, DMRT2, DMRTA1, DMTF1, DMWD, DMXL1, DNAH11, DNAJB6, DNAJC1, DNAJC19, DNASE2B, DNER, DNM1, DNM1L, DNMBP, DOCK1, DOCK10, DOCK2, DPH6, DPP10, DPP6, DPY19L3, DPYSL2, DRD1, DRD2, DRD3, DRD4, DRD5, DRP2, DSCAML1, DSE, DSG3, DTNBP1, DUSP18, DUSP22, DUSP4, DVL1, DVL3, DYDC2, E2F7, EBF1, ECHDC3, ECI1, EDAR, EDIL3, EDNRA, EDNRB, EFCAB14, EFHC1, EFNA5, EGF, EGLN2, EGLN3, EGR2, EHF, EHMT1, EIF4EBP2, ELAVL2, ELK3, ELMOD1, ELOVL5, ELOVL6, ELP3, EMB, EMC2, EML1, EMP2, EN2, ENO1, ENPP1, ENPP4, ENSA, ENTPD1, ENTPD7, ENTREP3, EP400, EPC2, EPHA1, EPHA6, EPHA7, EPHB1, EPHB2, EPHB6, EPS8L3, ERAP1, ERBB3, ERBB4, ERC2, EREG, ERG, ERI3, ERICH6B, ERMP1, ERN1, ERO1B, ESR1, ESR2, ESRRB, ESS2, ETAA1, ETV3, ETV6, EXD2, EXOC4, EXOC6B, EXT1, F12, F13A1, FA2H, FAAH, FABP7, FADS2, FAF1, FAM110B, FAM135B, FAM13C, FAM163B, FAM174A, FAM194C, FAM241B, FAM43A, FANCA, FANCL, FANK1, FARP1, FARS2, FAS, FAT4, FBLN1, FBLN2, FBN1, FBXO11, FBXO15, FBXO3, FBXO33, FBXO40, FCRL4, FDFT1, FER, FERD3L, FERMT3, FEZ1, FEZF2, FGB, FGD1, FGD4, FGF1, FGF12, FGF2, FGF20, FGF9, FGFBP3, FGG, FHIT, FHL1, FHL5, FKBP4, FKBP5, FLI1, FLNB, FLT1, FLT4, FMN2, FMO1, FMOD, FMR1, FN1, FOLH1, FOSL2, FOXA1, FOXG1, FOXL1, FOXO6, FOXP1, FOXP2, FRK, FRMD4A, FRMPD1, FRMPD4, FSTL4, FXR1, FXYD2, FXYD6, FYB2, FYN, FZD3, FZD7, GAB2, GABARAP, GABBR1, GABBR2, GABRA1, GABRA2, GABRA3, GABRA5, GABRA6, GABRB1, GABRB2, GABRB3, GABRG2, GABRG3, GABRQ, GABRR1, GABRR2, GAD1, GAD2, GAK, GALNT1, GALNT12, GALNT14, GALNT17, GALR3, GAPDHS, GARIN1B, GARNL3, GARRE1, GART, GAS2, GATA2, GATA3, GATA4, GATA6, GBA1, GC, GCLC, GCLM, GDA, GDNF, GFPT2, GHRL, GJA1, GJA4, GJA8, GLI2, GLRA1, GLRA2, GLRA3, GLRX3, GMIP, GNAI3, GNAS, GNAT2, GNB1L, GNB3, GOLM2, GPALPP1, GPBP1, GPC1, GPC5, GPC6, GPD1L, GPD2, GPHN, GPM6A, GPR139, GPR156, GPR37, GPR50, GPR65, GPR85, GPRIN3, GRIA1, GRIA4, GRID1, GRID2, GRIK1, GRIK2, GRIK3, GRIK4, GRIK5, GRIN1, GRIN2A, GRIN2B, GRIP1, GRM3, GRM5, GRM7, GRM8, GRPR, GSG1L, GSK3B, GSN, GSS, GSTM1, GSTO1, GSTO2, GSTP1, GSX1, GTF3C4, GUCY1A2, GUCY2D, GZMB, H2AC11, H2BC11, H2BC9, HAO1, HAO2, HAS3, HBZ, HCAR3, HCFC1, HCN1, HDAC2, HDAC4, HDAC6, HDAC9, HDC, HDGFL1, HECTD4, HECW1, HELT, HEPACAM, HERC2, HES1, HFE, HHAT, HHEX, HIBCH, HIF1AN, HINT1, HIP1, HIVEP1, HIVEP2, HLA-A, HLA-DRA, HLA-DRB4, HLA-DRB5, HLF, HMBS, HMCN1, HMGB1, HMGCR, HMGN1, HNF1B, HNF4G, HNMT, HNRNPC, HNRNPU, HOMER1, HOXA1, HOXA11, HOXB1, HP, HR, HRAS, HRH1, HS2ST1, HS3ST3A1, HS3ST4, HS3ST5, HSD11B1, HSPA1A, HSPB8, HTR1A, HTR1B, HTR1D, HTR1E, HTR2A, HTR2B, HTR2C, HTR3A, HTR3B, HTR3C, HTR4, HTR5A, HTR6, HUWE1, HYCC1, HYDIN, HYI, IAPP, ICA1, ICAM1, ID3, ID4, IDE, IFFO2, IFNE, IFT88, IGF1R, IGLL1, IGSF5, IL10, IL10RA, IL12B, IL16, IL17B, IL18, IL18RAP, IL1A, IL1B, IL1RAPL1, IL1RAPL2, IL1RN, IL2, IL2RB, IL36R, IL3RA, IL4, IL6, IL7, IMMP2L, IMPA2, INA, INHA, INPP1, INPP4A, INS-IGF2, INSC, INSIG1, INSR, INSYN2B, INTS10, INTS7, IPO5, IQSEC2, IRAG1, IREB2, IRF2, IRF2BP2, IRF8, IRX1, IRX3, IRX4, ISM1, ITGA1, ITGA11, ITGA6, ITGA8, ITGAE, ITGAL, ITGB1, ITGB3, ITGB6, ITGB7, ITIH1, ITIH3, ITIH4, ITPR2, ITPRIPL2, ITSN2, IYD, JAG2, JAKMIP3, JARID2, JMJD1C, JPH1, JRKL, KANK1, KANSL1, KANSL2, KAT5, KATNAL2, KBTBD11, KBTBD8, KCNA3, KCNB1, KCND2, KCNH1, KCNH5, KCNH7, KCNIP4, KCNJ10, KCNJ2, KCNJ3, KCNK12, KCNK17, KCNK2, KCNMA1, KCNMB1, KCNMB2, KCNMB3, KCNN3, KCNQ3, KCNS3, KCNT1, KCTD1, KCTD13, KDM4C, KDM4D, KDM5C, KHDRBS2, KIAA0040, KIAA1191, KIAA1549, KIAA1549L, KIAA1586, KIF26A, KIF26B, KIF4A, KIF5B, KIF5C, KIF6, KIFBP, KIRREL3, KITLG, KLC2, KLF6, KLHL42, KMO, KMT2C, KMT5B, KNG1, KRT1, KRT76, KRT82, KRT83, KRT85, KSR2, KY, KYNU, L1CAM, L3MBTL4, LAMA1, LAMB1, LAMB4, LAMC3, LAMP1, LAMP3, LAPTM4A, LARGE1, LARS1, LCLAT1, LDB2, LDHA, LDLR, LDLRAD4, LEF1, LEKR1, LEP, LGI4, LHCGR, LHFPL3, LIF, LIG4, LIMS2, LINGO1, LINGO2, LMAN2L, LMNB1, LMOD1, LMX1B, LNPK, LPA, LPCAT1, LPIN1, LPL, LPP, LRBA, LRFN5, LRP2, LRP8, LRPAP1, LRPPRC, LRRC1, LRRC39, LRRC4C, LRRC7, LRRC8C, LRRIQ3, LRRK2, LSM1, LSP1, LTA, LTBP1, LTC4S, LY6E, LY86, LYPD6B, LZTS1, LZTS2, M6PR, MACIR, MACROD2, MAD1L1, MAG, MAGED1, MAGI1, MAGI2, MAGOH, MAMLD1, MAN2A2, MAOA, MAOB, MAP1A, MAP1B, MAP2, MAP2K4, MAP3K14, MAP3K2, MAP3K20, MAP3K5, MAPK1, MAPK8IP1, MAPK8IP2, MAPT, MARCHF4, MARCHF5, MARCO, MARK1, MAS1, MAST4, MASTL, MB21D2, MBD1, MBD4, MBD5, MBD6, MBL2, MBNL2, MBOAT1, MCCC1, MCHR1, MCHR2, MCPH1, MCTP1, MCTP2, MDFI, MDGA2, MECP2, MED12, MED7, MEF2C, MEF2D, MEGF10, MEIS2, MELTF, MET, METTL16, METTL4, MGAM, MGAT4A, MGAT5B, MGST3, MICAL2, MICB, MICU3, MINDY2, MINPP1, MKLN1, MLC1, MLN, MMADHC, MMD, MME, MMP16, MMP17, MMP24, MMP3, MMRN1, MNDA, MOB1B, MOBP, MPC2, MPDZ, MPHOSPH6, MPO, MPP7, MPZL1, MREG, MROH2A, MRPL11, MRTFB, MS4A4A, MS4A4E, MS4A6A, MSH2, MSI2, MSMP, MSN, MSR1, MSRA, MSRB3, MT1F, MTA3, MTCL1, MTDH, MTF1, MTHFD1, MTHFD1L, MTHFR, MTIF3, MTR, MTX2, MUC6, MVP, MX2, MYCBP, MYF5, MYL2, MYLK, MYO16, MYO18B, MYO1A, MYOM2, MYOM3, MYRFL, MYT1L, NACC2, NALCN, NALF1, NAP1L4, NAPG, NAPRT, NAT1, NAT2, NBEA, NBEAL1, NCAM1, NCAM2, NCAN, NCK2, NCKAP5, NCR2, NCS1, NCSTN, NDP, NDUFA5, NDUFAB1, NDUFS4, NDUFS7, NDUFV2, NECTIN2, NEDD9, NEFL, NEGR1, NEK4, NELL1, NES, NET1, NEUROG1, NEXMIF, NF1, NFAT5, NFIA, NFIC, NFIL3, NFIX, NFKB1, NFKBIA, NGFR, NHSL1, NINJ2, NIPA1, NIPA2, NKAIN2, NKAIN3, NKAPL, NLGN1, NLGN3, NLGN4X, NLGN4Y, NLRC5, NLRP1, NLRP9, NME2, NME3, NME7, NME9, NMU, NMUR2, NNMT, NOC3L, NOL4, NOM1, NOS1, NOS1AP, NOS2, NOS3, NOTCH4, NOVA1, NPAS2, NPAS3, NPBWR1, NPC1, NPHP1, NPR3, NPY, NQO1, NQO2, NR4A2, NRCAM, NRG1, NRG2, NRG3, NRGN, NRP1, NRP2, NRXN1, NRXN2, NSD1, NSF, NSMCE2, NSMCE3, NT5C1B, NT5C2, NT5DC3, NTF3, NTM, NTNG1, NTRK1, NTRK2, NTRK3, NUAK1, NUBPL, NUCB1, NUCKS1, NUDCD1, NUDT12, NUDT22, NUF2, NUMB, NVL, NXPH1, NXPH2, NYAP2, OAS3, OCA2, ODAPH, OLFM4, OLFML3, OLIG2, OLR1, ONECUT2, OPA3, OPCML, OPRD1, OPRK1, OPRM1, OR1C1, OR1L8, OR6X1, OSBPL10, OSBPL5, OSR1, OSTF1, OTOG, OTOL1, OTX1, OTX2, OXER1, OXTR, P2RX7, P3H2, PAH, PAK1, PAK2, PALB2, PALLD, PAM, PAN3, PAPSS1, PAQR5, PARD3B, PARD6B, PARP1, PARP15, PARP2, PARP4, PARS2, PARVB, PAWR, PAX2, PAX7, PBRM1, PCBP3, PCCA, PCDH10, PCDH11X, PCDH15, PCDH18, PCDH19, PCDH20, PCDH7, PCDH8, PCDHA11, PCDHA12, PCDHA13, PCDHA2, PCDHA3, PCDHA4, PCDHA5, PCDHA6, PCDHA7, PCDHA9, PCDHGA11, PCED1B, PCLO, PCM1, PCNX1, PCNX2, PCSK1, PCSK2, PCTP, PDC, PDCD6IP, PDE10A, PDE1C, PDE4B, PDE7B, PDGFRA, PDHA2, PDK1, PDLIM5, PDS5A, PDS5B, PDX1, PDYN, PDZD4, PDZD7, PDZRN4, PECR, PELI2, PELP1, PEPD, PER1, PER2, PER3, PEX2, PEX7, PFKFB3, PGBD5, PGM1, PGM5, PGPEP1, PGR, PHACTR1, PHACTR2, PHB1, PHF21A, PHF8, PHLDA2, PHLPP1, PICALM, PID1, PIEZO2, PIGY, PIK3C2A, PIK3C2B, PIK3C3, PIK3R1, PIM3, PIN1, PINK1, PINX1, PIP4K2A, PIP4P2, PITRM1, PITX1, PITX2, PITX3, PIWIL4, PKD1L2, PKD1L3, PKDCC, PKNOX2, PLA2G1B, PLA2G4A, PLA2G4D, PLA2G6, PLA2R1, PLAA, PLAAT4, PLAU, PLAUR, PLCB1, PLCB2, PLCB3, PLCB4, PLCD1, PLCE1, PLCG1, PLCG2, PLEKHG1, PLEKHM1, PLG, PLLP, PLN, PLPP1, PLPP4, PLSCR5, PLXNA2, PLXNA4, PLXNC1, PM20D1, PMEPA1, PNMT, POGLUT2, POGZ, POLN, POLR2G, POM121L2, POMGNT1, POMGNT2, PON1, PON2, POT1, POU2F1, POU3F2, POU3F4, POU5F1B, POU6F2, PPARA, PPARG, PPARGC1A, PPCDC, PPEF1, PPFIA1, PPFIA2, PPM1F, PPM1K, PPM1M, PPP1R1B, PPP1R36, PPP1R3B, PPP1R3F, PPP2R2B, PPP2R5C, PPP3CC, PPP3R2, PPP4R1, PRDM13, PRDM15, PRDM16, PRDM2, PRICKLE2, PRIM1, PRKAG2, PRKCB, PRKCG, PRKCQ, PRKD1, PRKD3, PRKG1, PRKN, PRMT1, PRMT7, PRNP, PROC, PRODH, PRORP, PROS1, PROX2, PRPS1L1, PRR16, PRR5L, PRRC2C, PRRG4, PRSS12, PRSS16, PRSS3, PRSS38, PRSS53, PSD3, PSEN1, PSEN2, PSENEN, PSMB2, PSMD10, PSMD6, PSMF1, PSTPIP2, PTBP2, PTCHD1, PTGDS, PTGFR, PTGS2, PTH2R, PTHLH, PTK2B, PTN, PTPN14, PTPRC, PTPRD, PTPRG, PTPRN2, PTPRQ, PTPRR, PTPRS, PTPRT, PTPRU, PTPRZ1, PTRHD1, PTTG2, PUM2, PXDN, PYDC2, QKI, QSER1, RAB11FIP4, RAB11FIP5, RAB19, RAB25, RAB29, RAB33B, RAB38, RAB39B, RAI1, RALYL, RAN, RANBP1, RANBP3L, RAP1GAP2, RAPGEF3, RAPGEF4, RAPGEF5, RAPGEF6, RASGRP1, RASGRP4, RASIP1, RASL11A, RASSF5, RAX, RB1CC1, RBBP5, RBBP6, RBFOX1, RBFOX3, RBM45, RBM5, RBM6, RBM8A, RBMS1, RBMS3, RBP1, RCN1, RDH10, REEP5, REG3A, RELN, RERE, RETN, RETREG2, REXO4, RFC3, RFX2, RFXAP, RGL1, RGMB, RGPD2, RGS2, RGS4, RGS5, RGS6, RGS7, RGS9, RHD, RHOU, RHOXF1, RIC1, RIMBP2, RIMS3, RIN2, RIPOR1, RMI1, RMP64, RND3, RNF114, RNF144A, RNF144B, RNF8, RNLS, RNPEPL1, ROBO1, ROBO2, RORA, RPA1, RPGRIP1L, RPH3AL, RPL36A, RPP25, RPRD1B, RPS24, RPS6KA2, RRAS2, RREB1, RSU1, RTN1, RTN4, RTN4R, RUFY1, RUFY3, RUNDC3B, RUNX1, RUNX2, RWDD3, RXRB, RYBP, RYR2, RYR3, S100A1, S100A10, S100B, SAA2, SAE1, SAMD5, SAMTOR, SAP30L, SASH1, SAT1, SATB1, SATB2, SAXO6, SBF1, SC5D, SCAF8, SCARB2, SCFD2, SCG2, SCN1A, SCN2A, SCN7A, SCN8A, SCNN1A, SDC2, SDCCAG8, SDK2, SEC16B, SEC24A, SEL1L3, SELE, SELENBP1, SELENOW, SELL, SELP, SEMA3A, SEMA5A, SEMA6D, SEMG2, SEPTIN3, SERINC3, SERPINE1, SETBP1, SETD2, SETD7, SETDB2, SETX, SEZ6L, SEZ6L2, SFMBT2, SFXN2, SGCD, SGCG, SGCZ, SGO1, SGSM3, SH3BGRL2, SH3BP5, SH3KBP1, SHANK1, SHB, SHC3, SHC4, SHE, SHF, SHH, SHISA2, SHISA9, SIAE, SIGMAR1, SIK3, SIMC1, SIX3, SLAMF1, SLC10A2, SLC12A2, SLC12A6, SLC14A2, SLC16A3, SLC17A1, SLC17A3, SLC17A6, SLC18A1, SLC18A2, SLC19A1, SLC1A1, SLC1A2, SLC22A15, SLC22A3, SLC24A2, SLC25A12, SLC25A14, SLC25A24, SLC25A27, SLC28A1, SLC29A2, SLC2A13, SLC2A14, SLC2A6, SLC2A9, SLC30A5, SLC35A3, SLC35A5, SLC35D4, SLC35F2, SLC35F4, SLC35H1, SLC37A3, SLC38A10, SLC39A10, SLC39A11, SLC41A1, SLC44A5, SLC45A3, SLC45A4, SLC4A10, SLC4A1AP, SLC4A3, SLC4A8, SLC5A12, SLC5A4, SLC67A1, SLC67A2, SLC6A2, SLC6A3, SLC6A4, SLC6A6, SLC71A1, SLC9A6, SLC9A9, SLCO3A1, SLCO5A1, SLCO6A1, SLFN12L, SLIT2, SLIT3, SLITRK1, SLTM, SMARCA2, SMARCAD1, SMG6, SMIM21, SMOX, SMYD3, SNAP25, SNAP29, SNCA, SND1, SNRPN, SNTG2, SNX10, SNX19, SNX29, SOAT1, SOAT2, SOBP, SOD2, SORCS1, SORL1, SOX10, SOX11, SOX3, SP4, SP8, SPA17, SPAG16, SPAST, SPATA13, SPATA17, SPHKAP, SPMAP2, SPMIP3, SPMIP7, SPOCK2, SPOCK3, SPP1, SPR, SPRY4, SPSB4, SPTB, SPTLC1, SPTY2D1, SQOR, SRBD1, SRCIN1, SREBF1, SRGAP3, SRP19, SRPRB, SRR, SRSF1, SRSF12, SSBP2, SSBP3, SSTR5, ST18, ST3GAL1, ST7, ST8SIA2, STAB2, STAP1, STARD9, STBD1, STIP1, STK11, STK24, STK32B, STK39, STT3A, STX18, STX1A, STX8, STXBP1, SUCNR1, SUCO, SULF2, SUN3, SUPT3H, SV2B, SYAP1, SYN2, SYN3, SYNE1, SYNGR1, SYNJ1, SYNJ2, SYNPR, SYP, SYPL2, SYT11, SYT17, SYT3, SYT4, SYT6, TAAR6, TACR2, TACR3, TAF1C, TAF1L, TAF4, TAF5L, TAFA3, TAMM41, TANGO2, TAS1R2, TAS2R1, TAS2R16, TAS2R38, TBC1D1, TBC1D15, TBC1D16, TBC1D20, TBC1D22A, TBC1D5, TBC1D7, TBCC, TBL1X, TBR1, TBX20, TBX3, TC2N, TCEAL2, TCERG1L, TCF12, TCF4, TCIM, TCL1A, TCN2, TDO2, TDRD9, TDRP, TEAD3, TEK, TEKT5, TENM4, TENT4A, TERB2, TESPA1, TEX101, TEX47, TF, TFAM, TFAP2B, TFAP2C, TFCP2, TFEB, TFPI, TGFB1, TGFB2, TGFBR2, TGIF1, TGM2, TGM3, TGM6, TH, THBS4, THNSL1, THOC1, THSD7B, TIAM2, TLE3, TLE4, TLL1, TLL2, TLR3, TLR4, TMCO5A, TMEM108, TMEM128, TMEM132B, TMEM132C, TMEM132E, TMEM135, TMEM163, TMEM175, TMEM182, TMEM212, TMEM217, TMEM218, TMEM231, TMEM245, TMEM87A, TMEM98, TMLHE, TMPRSS15, TMPRSS6, TMTC1, TMTC4, TNF, TNFAIP1, TNFRSF21, TNFSF9, TNIK, TNIP2, TNMD, TNN, TNPO2, TOGARAM2, TOMM40, TOP6BL, TOX3, TP53, TP53BP1, TP53I11, TPH1, TPH2, TPK1, TPO, TRA2B, TRABD2A, TRAF3, TRANK1, TRIM26, TRIM29, TRIM8, TRIOBP, TRMT13, TRMT2A, TRPA1, TRPC4, TRPC5, TRPC7, TRPM1, TRPM2, TRPM3, TRPM8, TRPS1, TRPT1, TSC1, TSC2, TSHZ2, TSN, TSNAX, TSPAN18, TSPAN2, TSPAN7, TSPEAR, TSPOAP1, TTC12, TTC39B, TTK, TTL, TTLL1, TTLL7, TTLL8, TUBGCP5, TUSC1, TXNDC5, TXNIP, TYR, TYW1B, UBA6, UBASH3B, UBE2H, UBE2V2, UBE3A, UBE3B, UBE3C, UBL7, UBQLN1, UBR3, UBR5, UBR7, UCHL1, UCHL5, UCK2, UCP2, UFD1, UGT1A7, UHMK1, ULBP2, ULK2, UNC13B, UNC5B, UPB1, UPF2, UPF3B, UQCRFS1, URB2, USF1, USF2, USP12, USP25, USP36, USP49, USP9Y, UTS2B, UXS1, VAMP3, VAMP7, VAPA, VASH1, VAT1L, VCAN, VEGFA, VGLL4, VIP, VIPR1, VIT, VLDLR, VPS13B, VPS13C, VPS8, VRK2, VSNL1, VWA3A, VWA5A, WASHC4, WDR7, WDR72, WDR90, WFS1, WHRN, WNK3, WNT11, WNT2, WNT3, WSCD1, WSCD2, WT1, WWC2, WWOX, XBP1, XIRP1, XKR4, XPC, XPO4, YAE1, YAP1, YEATS2, YTHDC2, YTHDF3, YWHAH, YWHAZ, ZBTB16, ZC2HC1B, ZC3H7A, ZCCHC14, ZCCHC3, ZDHHC13, ZDHHC8, ZEB2, ZFAND3, ZFAT, ZFHX3, ZFP91, ZFYVE28, ZMAT4, ZMIZ1, ZNF124, ZNF138, ZNF18, ZNF184, ZNF224, ZNF23, ZNF280D, ZNF320, ZNF326, ZNF333, ZNF366, ZNF385B, ZNF385D, ZNF407, ZNF423, ZNF490, ZNF517, ZNF544, ZNF555, ZNF615, ZNF646, ZNF652, ZNF664, ZNF699, ZNF74, ZNF804A, ZNF804B, ZNF805, ZNF827, ZNF831, ZNF92, ZNF93, ZPLD1, ZSWIM5, ZWINT
Column: DataSheet7.XLSX-Summary-Unnamed_27; DataSheet9.XLSX-Sheet1-Unnamed_0; DataSheet8.XLSX-ortholog_table-Unnamed_0
Caption: Click here for additional data file

Paper: PMC4018557
